Source: Rummagene, which extracts columns of genes from supplementary tables. Genes are given as human symbols even where the study used another organism, and not in the table's order.

Genes (8): BRCA2 BRCA1 BRIP1 BARD1 PALB2 SLX4 ERCC4 FANCM
Column: IJC-156-764.nxml-TABLE_1B-Gene

Genes (6): SLX4 BRCA2 ERCC4 FANCM BRCA1 BRIP1
Column: IJC-156-764.nxml-TABLE_2B-Gene

Genes (7): MLH1 BRIP1 BARD1 BRCA2 ERCC4 FANCM BRCA1
Column: IJC-156-764-s002.pdf-0-Gene

Genes (6): MUTYH PALB2 MSH6 SLX4 MSH2 PMS2
Column: IJC-156-764-s002.pdf-1-MSH2

Paper: PMC11661514
